Paper: PMC6909911
Gene lists read by software from the paper's tables and supplementary files (Rummagene). Names were converted to human gene symbols, whatever the organism studied; row order is not kept.

Column: medscimonit-25-9237.nxml--Gene_symbol
Caption: Of the 30 top DEGs, 20 were up-regulated (Table 1) and 10 were down-regulated (**Table 2**)  Ten down-regulated genes identified through datasets GSE7014 and GSE29221LTFZDHHC9PLXNC1RFC2IL6RBRD4WNK1SCAINR4A2FECH
Genes (10): PLXNC1 IL6R BRD4 FECH WNK1 SCAI RFC2 NR4A2 ZDHHC9 LTF
